Paper: PMC2682413
Gene lists read by software from the paper's tables and supplementary files (Rummagene). Names were converted to human gene symbols, whatever the organism studied; row order is not kept.

Column: 12178_2008_Article_9034.nxml--Unnamed_0
Caption: average values in those patients with complete SCI, incomplete SCI and no deficit (Table **1**)  Eismont et al.’s table of average sagittal cervical sizes for injuryC2C3C4C5C6C7
Genes (6): C2 C3 C4A C5 C6 C7
